Paper: PMC4236449
Gene lists read by software from the paper's tables and supplementary files (Rummagene). Names were converted to human gene symbols, whatever the organism studied; row order is not kept.

Column: 13039_2014_Article_75.nxml--Unnamed_0
Caption: The probe set includes **3**  The MLPA probe sequencesAdded to the SALSA® MLPA® P200 Human DNA reference kitACP1TPOMYT1LCNTN6ACOX3CPZRELNCHD8RAB2BCRKLMAPK1RAB36PTPRBTPH2RAB21CHL1PRKD1IPWAdded to the SALSA® MLPA® P300 Human DNA reference kitPRKAB2ACP6HDAC4GPR35SIM1NTRK2EHMT1BDNFMPPED2SH2B1CDIPTMAPK3RAI1
Genes (30): ACP6, TPO, SH2B1, RELN, CDIPT, NTRK2, RAB2B, CNTN6, MAPK1, HDAC4, SIM1, CHD8, ACOX3, RAB21, PRKD1, MYT1L, EHMT1, CPZ, TPH2, RAI1, CRKL, MPPED2, PTPRB, RAB36, GPR35, ACP1, MAPK3, CHL1, PRKAB2, BDNF
